Paper: PMC5779873
Gene lists read by software from the paper's tables and supplementary files (Rummagene). Names were converted to human gene symbols, whatever the organism studied; row order is not kept.

Column: mmr-16-06-7907.nxml--Endometrioid
Caption: perform an essential function in the pathogenesis of the four subtypes of ovarian cancer (**Table II**)  Total 15 genes appearing most frequently in the disrupted pathways of the four types of ovarian carcinomaGeneMAPK1PIK3CAAKT1CCND1TP53PRKCGPLCG1PLCG2RELAPLCB3NFKB1CDK4PLCB1ADCY9PLCB2
Genes (15): MET, AKT1, PIK3R3, PIK3R2, PLCB1, PIK3CA, PLCB3, TP53, PRKCG, ERBB2, PTEN, EGFR, PLCB2, CCND1, MAPK1

Column: mmr-16-06-7907.nxml--Mucinous
Genes (15): CCND1, AKT1, E2F1, EGF, PTEN, IGF1R, EGFR, E2F3, MAPK1, MYC, PLCB3, PRKCG, RB1, TP53, CDK4

Column: mmr-16-06-7907.nxml--Unnamed_4
Genes (15): PLCG1, SOS1, PIK3CA, E2F2, E2F1, MYC, CDK4, GRB2, MAPK1, PIK3CD, PIK3R2, CCND1, TP53, AKT1, EGFR

Column: mmr-16-06-7907.nxml--Unnamed_6
Genes (15): PRKCG, PLCG1, PIK3CA, CCND1, AKT1, CDK4, ADCY9, TP53, PLCB1, MAPK1, PLCB3, PLCB2, RELA, PLCG2, NFKB1
